Source: Rummagene, which extracts columns of genes from supplementary tables. Genes are given as human symbols even where the study used another organism, and not in the table's order.

Genes (1146): PLXDC2, TIMP1, OTUD1, RESF1, DNAJC2, ADAMDEC1, ST3GAL6, PLBD1, GLA, IL1A, EIF1B, HLA-DMA, CPED1, IFITM1, TOR4A, MMP19, DMXL2, ZDHHC18, IL10RA, KMT2E, HSPA9, CPNE3, MAFG, PRMT9, ZBTB1, AXL, OAT, SERPINB8, MCOLN2, CTSZ, CD52, FAM20A, CD300E, PIK3R1, CDV3, SMARCB1, LCORL, CLIC2, NECTIN2, CD4, HSPD1, RGS16, RACK1, USP12, CRADD, NAF1, GOLGA4, PLA2G7, GNB4, ADAM9, TREM2, GLS, CKB, VPS29, NLRP3, CANX, COLEC12, CYBB, RSAD2, SLPI, DRAM1, METTL9, IER5L, RCAN1, POLR1F, ZMYM2, SUGT1, KIF1B, TACC1, P4HA1, LCP1, IDH1, TNFAIP8, BRI3, NDUFB9, TNFRSF25, IQSEC1, TUBA1C, MALT1, PHYH, NDRG2, GAS6, CYFIP1, EEF1A1, FILIP1L, FAM89B, JARID2, CD300C, EEF2, ATP5PF, CD36, FN1, CRIP1, H2AX, PDGFA, TCP1, FPR2, PDE7A, FCGR2A, PRMT1, HCST, NQO2, GPR132, CRYBG1, PLAUR, GLUD1, PPARD, CXCL2, DNAJA4, CIRSR, VDAC1, BCL2L13, ADAM17, THBS1, EHD4, PDPN, BAIAP2, PI4K2A, HK2, CD9, HEXB, OTUD4, MARK3, CCL4, IGF1, SERPINB1, HLA-C, MGAT1, CALM1, GPR183, PALLD, ABL2, H2AZ1, SMDT1, PHACTR4, MX2, ANXA5, DDX18, CYP1B1, CEMIP2, LGALS1, TCEAL9, RGS1, CHMP1B, NPC1, TMEM51, YPEL5, RAB8A, PABPC1, LTA4H, C12orf75, ADAM28, WARS1, SLC25A44, OLR1, PLEC, KCNE1, PPA1, ATG2A, MRAS, CSTB, PEAK1, SMPDL3A, MZT2B, TNFAIP2, FNIP2, HEXA, CTSA, S100A10, EREG, NCF2, ZNF703, NAMPT, SNRPE, MAPRE2, NBPF14, ZNF644, ANKDD1A, HNRNPU, CMIP, IFIT2, HS3ST1, POR, TES, TKT, ERO1B, FCHO2, PLXND1, CSF1R, SELENOP, ICAM4, PAPSS2, SLC31A1, CST7, LAIR1, FCGR1A, YBX3, MAD1L1, ARF6, SNRPF, CD209, PLIN2, AHSA1, RCC2, TP53BP2, PPCDC, SIGLEC1, S1PR3, HSPA2, MSR1, CCDC69, LTB, FKBP4, SERPINB9, A2M, HLA-DRB5, ADRB2, CD68, SMIM3, AKR7A2, DGAT2, CLN8, IL2RA, MMP12, MYO1G, DUSP4, HPSE, DOCK10, ALG13, HLA-DMB, UCHL3, CBX6, TSC22D2, SPRED1, S100P, SLC25A37, EIF3G, S100B, DOT1L, H2AC6, MAP3K8, HERPUD1, NANS, MS4A7, WSB1, CCR7, CD93, C2, ACOT9, ARL6IP1, IPO7, TNFRSF1B, MAP4K4, SDCBP, HCAR2, CHORDC1, FCGR3B, PRPF38B, UGCG, PFDN5, ECE1, TAF1D, ATP11A, AKAP9, SH2B3, MT2A, COXFA4L3, SNX2, FTH1, ABCG1, SERPINA1, SLC11A1, FGFR1, VDAC3, P2RX7, KTN1, HBEGF, VPS13C, CMTM2, VMO1, ARHGAP21, TRIM25, YTHDF3, PTGES3, CCT8, UQCRC2, COX5A, LUZP1, CPVL, ANKRD37, NUPR1, CTSL, PTGER4, ARHGEF2, CDC42EP3, PRNP, MGAT4A, BTG3, THBD, CIITA, CFLAR, LDHB, FOLR2, DUSP6, TAMALIN, SLC11A2, DENND5A, IFITM10, GSTO1, SLC7A5, KATNBL1, LILRB2, TMSB4X, SAMSN1, LYZ, ARID5B, IGSF21, B4GALT1, G0S2, IL1RN, SGPL1, MELTF, ADGRE2, CD81, METAP2, DDX3Y, MCEMP1, TUBA1A, CALR, CBX4, CCT4, CFP, ITGB1, PTTG1, HNRNPA1, CD83, SLC8A1, ATP1B1, CXCL16, CREB5, KCNMA1, IFIT3, NRP2, APOBEC3A, HNRNPA2B1, IFI27, MT1G, ASGR1, ISG20, HLA-DPA1, PTBP1, GNA15, RHOU, S100A12, ZEB2, PLXNB2, JMJD1C, SPATA13, NFKBID, AGO2, SET, VNN2, SERTAD2, PTX3, OSTC, LACTB, SDS, SNAPC1, GPRIN3, ERN1, SEPTIN6, SNX9, PI3, MBOAT7, RBM3, PRELID1, MT1E, TCF4, SLC2A6, CTSC, LILRB4, ATP6V0A1, STX4, LIMD2, NUB1, EHD1, CNOT6L, IFITM2, TNIP3, ATF7IP2, UPP1, LCP2, ALOX5AP, CHML, LYPD3, SLC43A2, VBP1, SRGAP1, AGAP3, FADS3, SLA, CDK2AP1, YPEL3, ENG, CITED2, LMNB1, KCNK6, MAP2K3, CCL20, DNAJC7, SYNJ2, TYMP, ELL2, EIF3F, CHKA, NHP2, TENT5A, USP37, NIBAN2, CXCR4, CREBRF, LTC4S, PTGER2, MICOS13, SLC5A3, HSP90B1, SERPINB2, SLC7A7, FLNA, RTN4, SLC1A3, CIMAP1B, ANKRD28, SLC40A1, ACSL1, TIMM10, SATB1, FABP5, SLC30A1, SSBP1, KCTD12, HELZ, MKNK1, NRGN, C1QB, KIF2A, SPRY2, XRCC6, CD1E, CD74, TOP1, ANP32A, LILRA5, MAP3K20, NSMAF, STOM, UBA52, CSF3R, CDKN1A, MACF1, TUBA1B, UBE2B, PLD3, S100A4, GAPDH, SLC4A7, SULF2, EIF3K, GAL3ST4, EIF4G2, UBAC2, TOB2, CNRIP1, ABCA1, TBXAS1, SERTAD1, ALDH2, TYROBP, CLEC12A, HNRNPAB, LPL, LIMK2, MPDU1, NRROS, SOCS6, TMEM106A, SLC12A7, OSM, CD48, GM2A, ATF6, GPAT3, REST, PSIP1, IL7R, ADAP2, BCL2L11, RGCC, ICOSLG, TMEM176A, HLA-B, PDE4D, CCDC12, QKI, PPIF, FMNL2, REPIN1, DUSP2, SMCHD1, TMEM154, CTSS, C3, DIAPH1, ZSWIM6, ARL4A, NOP56, RHOF, FBP1, CCL2, TMCC3, ARHGAP18, TENT4B, ARL4C, NFKB1, DAB2, ANPEP, F13A1, EMP3, HES4, PLEK, PSMD6, GATM, FGR, NPC2, PIM3, DDX24, RIPK2, MAP2K1, BZW1, APP, CKS2, MS4A6A, HLA-DQA1, PLAAT3, USP3, HLA-DRA, NOP10, CYTIP, UVRAG, TCN2, HNRNPA1L3, PRMT2IP, LST1, PLD4, DAPK1, MT1X, ACP5, REL, ZFAND2A, TRAF1, TRPS1, PID1, C19orf38, RNF144B, CHSY1, RBP7, APLP2, KYNU, NAIP, ETV3, AP1S2, NUMB, MFSD1, TSPAN4, CD109, ID2, ISG15, BHLHE41, SLC25A19, ITM2C, CDA, TMEM71, LRP1, EZR, UBB, CCL8, TBC1D9, S100A6, SLCO2B1, PDE4DIP, LYST, ITPR2, MB21D2, ANKH, TIAM1, TTYH3, NUDT1, PDE4A, SRGN, EMP2, SNAI1, LGMN, THAP2, CD63, ANKLE2, RASGEF1B, LHFPL2, AREG, BAZ1A, ITGB8, HINT1, MANBA, CYCS, IFITM3, ADAM19, PLEKHG5, RIPOR2, SON, NUMA1, BMP2K, RHBDF2, CD99, TCOF1, PLIN3, BTF3, RNF5, RHOBTB3, PEA15, TFRC, CCT3, STIP1, LPCAT1, LILRB5, GPR157, ZNF385A, EPAS1, RRP12, TSPO, CD55, DYNC1H1, HLA-DRB1, TGFB1, SPP1, JAML, MYO5A, SERPING1, MAN1A1, HMOX1, GPNMB, MLXIP, YME1L1, TM2D2, GPR155, SPHK1, GDI2, ARPC5L, C1QBP, RGL1, CD86, PRKAG2, BDP1, FCER1A, PCNX4, NME1, GCA, SNX6, SIRAL2, IVNS1ABP, SPIB, ZNF331, EIF3A, HIGD2A, CD14, GRN, IL10, SIPA1L2, FAM107B, IL6ST, MARCHF1, ANKRD10, CD84, ME1, USP53, PLTP, NAA50, DDIT3, CORO1A, NRP1, PDGFB, IRF2BP2, AFF4, CDK2AP2, DAPP1, CD302, CXCL12, RETN, IRF4, PSMD12, FPR1, TDP2, DEGS1, RB1CC1, PELI1, RRAD, SEC14L1, UCP2, PARK7, PHF20L1, LRG1, SCAF4, EIF3L, STXBP2, SGMS2, PGLS, NFATC1, EIF4A3, LIPA, ARFGAP3, CAPG, GNA13, MAP1LC3B, DNAJB6, EEIG2, HNRNPA0, CD1C, NOL7, LSM5, RAP2B, RND3, STAB1, VIM, DNAAF1, CXCR2, LGALS2, STX11, PLK2, CXCL8, PRDM1, CACUL1, FABP4, CSGALNACT2, C1QC, SOD1, NFAT5, HLA-DQB1, EIF4A1, NET1, OTULINL, LPIN1, TNFRSF12A, C5AR1, RTRAF, ENPP2, LRRFIP1, SPTAN1, MTHFS, RAPGEF2, FFAR2, APEX1, PROK2, ATP1B3, MMP7, EIF3M, CASP1, FCGRT, CLEC10A, TICAM1, PMAIP1, WDFY2, AKR1B1, SMARCA4, NDUFA7, RFTN1, HLA-DPB1, VSIG4, SCML1, GCH1, GPR137B, RAB3IL1, VCAN, GAS2L3, SELENOK, DBI, ATP5F1A, UBE2D1, LRRFIP2, DIPK2A, SMOX, DST, ZNF503, INSIG1, CCDC88A, CTSB, GOLGB1, KCNN4, METRNL, SLC9A9, MRC1, DRAM2, C12orf57, SLC16A10, HSD17B10, LUC7L, B3GNT5, TMEM170B, LGALS3BP, CACYBP, RNF149, BTBD7, RBM47, SLCO3A1, CCL18, ATP13A3, NUCLEOLIN, PLAC8, F3, HLA-DOA, S100A9, AHI1, ATF5, ITGAV, EPB41L3, TLNRD1, UBE2J1, CTNNB1, CD37, ZBTB43, TMSB10, IMP3, BEX3, C1QA, RANBP2, MEF2C, FUCA1, SNRPD1, OLFML2B, LAPTM4A, EIF4E, CYP2S1, ZDHHC20, CPEB4, TMEM140, SDC3, CLIC4, PLCXD1, IQGAP2, PIAS2, SNX29, TNFRSF1A, PDGFC, MAF, TRIR, AP2A2, EIF2S1, MFSD2A, ARC, NUDT4, PPP1R14B, ATP1A1, RAB35, PTGS2, PSAP, IL6R, RAB7A, MAFB, MAT2A, HES1, AKAP13, GPX3, CD163, CCL13, FPR3, PKIB, ARHGAP4, CCL3, VAMP8, GPR84, PMP22, DENND4A, BIRC3, ILF2, WDR45B, B2M, RNASE6, MPEG1, ATP5MC2, ITGA5, PHACTR1, ZC3HAV1, XBP1, RBMS1, AQP9, VAMP5, PRXL2C, PTRHD1, RBP1, SPATS2L, LMO4, INHBA, RUNX1, REV3L, ADA2, NOTCH2, EEF1D, SWAP70, IFI44, HOOK3, H3-3A, PABPC4, FOXK2, HSPA6, LYVE1, DSE, YWHAH, EMP1, CPD, ALAS1, USP48, PNPLA8, CD44, PLAU, RASGRP3, CEP57, LDLRAD4, SLC2A3, RILPL2, SYNGR2, SLC25A6, SH3BP2, UBTD2, LDLR, DUSP5, MNDA, DYNLL2, NISCH, KBTBD8, TPP1, EMC8, TSPAN15, SAV1, CREG1, ICAM3, COX4I1, MXD1, POU2F2, ZBTB7A, COA1, TNF, PLXDC1, FTL, CHI3L1, KDM2B, ADGRG3, RIPOR1, COTL1, EIF3E, S100A8, IL1R2, CD53, NRARP, ITGB5, NBPF19, CTSD, SEMA4A, PSMC3, FCN1, TNFSF15, AHNAK, TMEM70, DDIT4, ZFHX3, B4GALT5, ANXA2, VMP1, DDX39A, PLEKHO1, SLC7A8, COLGALT1, GCLM, RIOK3, FUS, RB1, GPR65, CCDC47, DOK2, GOLIM4, TLR2, CDC42SE2, FCGR3A, RNASE1, TOB1, NUFIP2, SFPQ, FAM133B, ATP2C1, FLT1, CYP27A1, SRSF11, RNASET2, TREM1, NPM1, SLC43A3, TGIF1, TRAF4, LIMS1, SLC2A5, MAPK6, NFIC, ARL8B, CDKN1C, NCF4, AP1B1, ANKRD12, GPR34, PPTC7, FUCA2, SELL, UNC93B1, PEDS1, HNRNPH1, SH3TC1, SMURF2, APOE, NRIP1, CYSTM1, SGK1, LSP1, MEF2A, ZC3H12C, HCAR3, ATP2B1, ST3GAL1, BORCS5, PTPN1, NASP, PPP4R3A, ACSL3, ABHD12, CALU, KMO, FRMD4A, RBBP6, HMGN1, ARID3A, BCAT1, SBNO1, N4BP1, NAGA, NEU1, USP10, AMD1, NR4A2, SLC8B1, PLP2, ZBTB10, ANXA1, EAF1, DOCK4, PHLDA2, SOAT1, CKLF, ERH, PPP1R15B, G3BP1, DNAJB9, EIF2AK3, IL1B, CD276, SIPA1L1, MTSS1, ALCAM, SF3A3, SESTD1, MLF1, MMP14, SH3BGRL3, UBXN11, GPCPD1, AHR, DCXR, RAPH1, TGFBI, FKBP5, SERPINH1, ZBTB4, MCM5, FGL2, KPNA4, WTAP, YWHAG, NACA, CSTA, NXF1, MZT2A, ARMCX1, LPXN, GAA, ATP2A2, BNIP3, GADD45B, CCR1, CLK1, PTMA, SKI, PPM1G, S100A11, RUNX3, CTDSP1, MOB3B, CAPN2, UPF2, GRAMD4, G3BP2, RALA, BCL2A1, TMEM176B, HAPSTR1, SRRM2, EPN1, CCL3L1, IFI44L, PHB1, HAVCR2, SYNE1, MS4A4A, TSPYL2, CDKN2AIP, EMILIN2, APOC1, FXYD5, MTHFD2, CXCL3, IRAK3, SOD2, TUBB2A, ANKRD9, CTTNBP2NL, LPAR6, RASSF4, MERTK, CDCP1, BLVRB, SEMA6B, CDC37, TXN, ATP6V1H
Column: 12876_2025_3829_MOESM3_ESM.xlsx-Myeloid-Unnamed_7

Genes (746): YWHAB, ZMAT3, AIDA, TUBB, PLEKHA5, RNF7, MMP17, FRMD5, FTL, TCEAL9, ESCO1, COX6C, SLC3A2, FZD3, SERTAD1, USP32, CDKN2AIP, RC3H1, P4HB, PMEPA1, VASN, NR2F6, TUBA1A, TMA7, GFRA1, ADGRG1, MVB12A, CIB1, RNF122, TCF4, GDI2, ARHGAP23, ISG15, EEF1A1, TAX1BP3, ZEB1, COL1A1, RGS16, PPP2CA, SYF2, RAB2A, SPOCD1, GTF3C6, AKAP6, PPP1R14B, OAF, ELL2, TGIF1, PNO1, ERBIN, PKM, AEBP1, ABHD5, HMGCR, SPRY4, ABL2, TPM4, TAF13, STMP1, CLIC1, ECM1, SBSPON, NDUFS8, CLEC11A, CD44, EMP3, CFI, ATP5IF1, CBX5, HSP90B1, EXOSC1, TMEM88, PSMB9, NES, NDUFS4, CAVIN3, NUDT4, VMP1, MSC, ABCB4, ETS1, FOXD3, GPRC5A, POPDC3, IFFO2, RCN2, SEC61B, CYCS, TIMP4, HSPD1, NRP1, PPP2R1B, TENT4B, ACAT2, ATP1B1, WSB2, RASAL2, SLC1A5, CDK2, TUBA1C, CD9, HSPB2, ARPC5, GPM6B, CAMTA1, KLF16, PHF23, PFDN5, ACTB, TSSC4, YWHAG, SYS1, GLRX5, SLC25A33, NSMCE2, NSMCE1, SH3BGRL3, ATP5MC2, PLEKHG1, CDKN1A, GMNN, FGFR1, CAMK2N1, COQ10B, ITPRIPL2, ATP2B1, WARS1, ANGPTL2, ARTN, BAZ1A, COX7C, BRI3, HSPA9, AMD1, ISG20, PRKG1, SERF2, RFX2, PPP1CB, ABI1, CNR1, SPRY2, ZSWIM6, BLOC1S6, RUNX1, NPNT, FBXO32, HLA-DRA, DEDD2, MTURN, COL7A1, NINJ1, MICOS10, HLA-DRB1, CASP7, CCDC59, POMP, SLC39A3, PNMA1, DCUN1D3, ARHGEF2, MEGF6, TMEM140, BIRC3, TMSB10, RFX1, SERPINH1, NRXN2, SEMA6D, SEC11C, TRABD2A, GADD45GIP1, CST3, DCAF13, GABARAPL2, COX7A2, EMP1, FAM114A1, IP6K1, SESN3, ARL5B, TPT1, COPS9, KCTD11, PTN, JTB, NDUFA6, EDF1, TAF10, TP53BP2, NDUFC2, NQO2, STX4, BPGM, APOL1, HLA-DMB, MLF1, PHPT1, NFATC2, SHISA9, CHADL, TNFRSF12A, REL, SRPX2, MAP1A, SCN7A, GTF2B, UBE2Q1, TXNDC17, LNPK, GAP43, IFI27, IGF2BP2, RTN4, MXRA8, PPP1R15B, NDUFAF8, CRTAP, SMIM29, CANX, DGCR6L, LAMTOR4, SLC25A25, RALBP1, TIMP2, EIF4E, TCP1, ZNHIT1, EIF4G2, FOSL1, CALR, FAM20C, TMEM147, MARCHF5, CREB5, TYMP, PGM3, CCDC9, NFIL3, NEFM, CD74, SUMO2, TAF7, RANBP9, FLOT1, PPP1R12B, FSTL3, OSER1, FXYD1, MAP2K3, TSPAN11, IGFBP5, SYBU, GNG11, LYST, PEG10, SYNE1, SNTB1, COL11A1, HLA-DPA1, SNRPB2, MROH1, MYL6, SESN2, ID4, RBP1, WWTR1, AP1S1, HMCN1, TENT5A, S100A16, LY6E, DRAM2, HLA-DQA1, CMTM6, REEP3, HABP4, TMSB4X, MAP1B, HPCAL1, TMED9, SDF4, GUK1, ATP6V0E1, SHISA5, ILF2, LIMS1, TCIM, CREM, NOLC1, SPATA2L, VAMP3, PFKFB3, MAP1LC3B, MB21D2, TOP1, CDC42EP1, MAP3K7CL, CYSTM1, PHF19, PDIA6, DRAXIN, ABI2, SGMS2, PHLDA3, SOX10, ECSIT, ATP6V1F, LY96, ACOT13, ARGLU1, GNB1, CLU, COL28A1, SLITRK6, NFIC, DGUOK, MIEN1, CDK2AP1, VAPB, CLDN11, COX17, KDM6B, DDAH2, PLS3, UBE2A, ATP5F1D, JMJD1C, CASP4, ARHGAP15, ETF1, TNC, NAV2, FAM89B, CNPY2, PLAUR, WIPF1, COX6B1, TIPRL, BCAP31, MIDEAS, NAMPT, TPI1, NGFR, HDAC9, KCNMB4, ARAP2, TSC22D2, PTPRZ1, DCBLD2, MAT2A, PAPOLA, EMILIN1, PSME4, NEFL, TMEM185B, INPP5F, RBM8A, GBP4, CPNE8, PRAF2, HLA-E, ATP6V1G1, BAX, PANX1, PFDN2, DDX21, S100A13, BAIAP2, RCAN1, CTSZ, MDGA1, PFKFB4, HMGA1, ITGA5, NDUFA11, RIPK2, FLRT3, SYTL2, CLIP1, COL8A1, UQCR11, HCFC1R1, IGFBP7, PLK2, TSPAN8, ARL4A, SPARC, MTHFD2, ANXA1, TMEM258, ANGPTL7, GPNMB, LDLR, BBLN, CMYA5, CCL2, SRSF8, TPP1, PSMA7, GJA1, PCBD1, DAP, KCNMA1, B2M, POLR2J, DUT, DRAP1, SLC20A1, KCNS3, TNPO1, CA13, NIBAN2, TRIM8, PRDM2, FGF5, HBEGF, DDR1, CHL1, RSPO3, VCF1, EML4, GADD45B, BNIP3L, NFATC1, NFKB1, SPSB1, ANKRD10, UQCRC1, ANKRD37, ABCB5, ACTN1, LMTK1, BIRC2, CD81, ACSBG1, BZW2, MPZ, RPN1, SOWAHC, MIMS2, HLA-DOA, BSG, HOXD8, BACH1, HLA-DQB1, VAMP5, MSX1, TXNIP, DNAJA4, ATP5MG, RAB13, ARID5B, HSPA4L, BBC3, SOX4, GJC1, MED15, MEF2C, RAB21, PMP22, UQCRH, NANS, CYBA, EIF4A3, LATS2, MTLN, OST4, TFPI2, LAPTM4B, STX5, COL18A1, CITED2, PIM3, BRD3, S100A10, KCND3, SNAI1, NFIX, TPRKB, NRXN1, NAA15, YAP1, ATP5MJ, ITGA1, DPP7, GDNF, DAG1, NDUFB2, PER3, BLOC1S2, GNAS, CALM2, SWI5, HLA-DQA2, ATOSB, SLC22A23, RELB, PIN4, HNRNPF, SORT1, CD63, BEX3, OTUD1, MYOF, PLP1, HMGCS1, CHCHD1, ATP1A1, SPPL2A, UQCC2, YBX3, NNMT, TBX3, PTX3, NFKBIE, PPP1CA, ADAM9, RGS2, NDRG2, FGFRL1, CD320, CLIC4, FKBP2, JAG1, PDGFA, C19orf12, TMEM71, STK17A, UQCRQ, FHOD1, MT1X, RHOBTB3, ARL13B, LUZP1, ABCA8, FN1, CHORDC1, RNF180, FST, ATOX1, CADM2, NTRK2, SPRY1, SAMD4A, BAALC, SMIM5, TRAPPC3, BACE2, SNCA, FHL3, ATP5MK, ALG14, ANP32B, S100B, APOBEC3G, OLFML2A, MOK, GPCPD1, UBL3, INSIG1, PDLIM7, SLC39A14, C1orf122, FILIP1L, TRUB2, APRT, POLR2E, DYRK2, IFI27L2, OSTM1, TCEAL7, NDUFB11, UQCRB, PTP4A2, DOT1L, ARHGAP24, B3GNT2, HELLS, ATP1A2, PPP1R2, TMEM47, SH3BGR, UBE2Z, ATP5MF, RAB32, SDHA, TTYH1, TEAD4, RUNX2, EFNB2, IFI16, TRAPPC1, SPHK1, NRN1, PAPPA, SNF8, GPC1, MAL, IGIP, MAGI2, DLGAP4, WSB1, SMG9, NHERF2, ELOC, WTAP, SPP1, MYL12A, NLN, MT1F, ERH, SEMA3C, BTC, MSRB2, ADAMTS4, MCFD2, SMURF2, SNTB2, NUP98, MAP3K8, NEU1, CTSD, PELO, UBB, ARC, P4HA2, PGM2L1, DEPP1, SH3GLB1, CYP27C1, THBS1, ASRGL1, CDC50A, TGFBI, TMEM59, VIM, C1QL1, SOX2, YIPF2, ARPC3, NIP7, RBBP6, ANAPC11, BTG3, MYLK, IPO7, ARPC2, CDC42EP5, CD55, FGF2, STIP1, GNL3, HERPUD1, HNRNPM, SLFN5, ELK3, TXN, MYOT, RND3, MAF, RNF217, GABARAP, CAP1, CBR1, DBN1, SOCS2, NAA38, H2AZ1, CARD10, ATP5F1E, CHD3, NENF, SERBP1, UBE2S, COL6A2, MARCKSL1, EIF3J, GALR1, DAD1, ITGA3, TPST1, ENG, KANK2, GPX4, PDP1, RAN, GSE1, CIITA, KHDRBS3, IFI6, CXorf38, H2AC25, EVA1B, COL12A1, SFRP1, S100A11, CHD1, HLA-DPB1, ADAMTSL1, PSMB1, MGAT4C, SGK1, NDUFA5, SLC27A4, ITGB1, MSMO1, SAMD9L, MYL12B, PDCL, PAM, SDF2, POLR3G, TRAF1, TMEM59L, SOD2, HLA-DMA, NABP1, CRLF1, NICOL1, IL6ST, NDUFB7, RARRES2, ATP5PF, NAT14, STAT1, TXLNG, CALU, SAMHD1, NDUFS5, GNG5, TFAP2A, TMEM267, DSEL, TFPI, PLPP1, ARL4C, LSM12, TRMT112, NDUFV2, PLK3, DKK3, PDGFB, IL6R, RBIS, PDLIM4
Column: 12876_2025_3829_MOESM3_ESM.xlsx-Schwann-Unnamed_7

Genes (1865): ANKRD28, CERS4, RFTN1, NCOA1, PCBP1, NEDD9, NEDD8, TBC1D17, PLAAT3, MGAT4A, TIAM1, ITPKB, ARHGEF3, NHERF1, ARPC4, SIPA1L1, ARL6IP1, TALDO1, PKM, SRGN, TSHZ2, EPSTI1, DYNLL1, ELAPOR1, OTULIN, TMEM120A, MAP1LC3B, WNK1, SH3TC1, ADD3, CSF2, SH3BP1, UBAC2, RPN2, AKNA, YPEL5, GRAMD2B, PRKX, CTSB, PTPRC, ISYNA1, ACTN4, RHOQ, TMEM156, CD74, RAB27A, IL4I1, CHST12, DBI, AKIRIN2, LDLRAD4, PURB, SPSB1, IRF4, ANKRD11, SLAMF7, SNX10, SEPTIN11, EZR, ACAP1, RNF187, GALE, CDIPT, TRAPPC1, DLL1, TANK, KMT5A, SEC63, CNOT2, JAG2, INPP4B, SYTL1, APOL2, UROS, ZNHIT1, GNB2, SF1, PSMB8, GLIPR1, TXN, COTL1, KLHDC4, MCM5, HOPX, CRELD2, ESYT2, CD83, GIMAP6, GRAMD1B, IRF2BP2, ARHGEF6, PLCG2, PGM2L1, GRK6, TYK2, IL2RB, SLBP, NARF, SH3GLB2, IRS2, CCL4L2, HK1, PRNP, VEGFA, MYO9B, GMCL1, POLDIP2, ORAI2, ADRB1, GBP5, CMTM6, ARGLU1, PARK7, PRDX1, SPECC1, INSIG1, MTMR6, LEF1, ADAM19, N4BP1, ZNF292, DZIP3, BSG, THADA, BIN2, PAWR, HMGCS1, NSMCE1, TBX21, HLA-DRA, ANXA5, MAF1, EFHD2, KDM5B, ARF1, SNAPC2, TNFSF11, OASL, MYO1F, TRMO, AKT1, CCDC69, RCC2, LPIN1, ASAH1, PHYKPL, CTSW, DMTF1, MAST4, DDX21, ACTR3, CAT, MAP4, GUSB, ARHGAP4, TMEM131L, MTHFS, UBE2I, PYHIN1, ATXN2, ZAP70, LTC4S, CAST, BCL2L13, PRDX2, NEK1, RAB1B, AKT3, SRP14, SMARCA5, NABP1, BEX4, IKZF1, IL4R, CD3G, DNAJB11, CYGB, DBN1, POLR2G, FLNA, ZSCAN18, PTPN18, TSEN54, EVL, STXBP2, IFITM2, HDLBP, PTGDR, SYPL1, RNF146, PLXNC1, TBC1D4, ICOS, PLEK, CSNK2A1, MSN, LCK, MEF2D, LRRFIP2, PILRB, AGPAT5, SPRY2, ZEB1, PRKD2, SYK, HIVEP1, ANTKMT, KIT, RALA, SPAG1, EVA1B, DCAF7, CD8A, RORC, POU2F2, ATP13A3, NAA50, STRBP, SOCS2, SAP18, LAIR2, PNISR, CAB39, ZNF12, RGL2, NKRF, SPINT2, FIBP, ACAA2, KMT5C, NOTCH1, GSTP1, CMC2, PSMA4, MAPK12, MICAL3, CSNK2B, CAMTA1, TRAF4, RPRD1A, NINJ1, ETFB, TMEM14C, MXRA7, HERPUD2, ARHGEF7, BLVRA, CYBC1, C20orf204, BCAS1, MDM4, PMEPA1, UGP2, GPRC5C, RGCC, OAZ1, NCOR1, NACA, HYCC1, CORO1A, TSPAN4, GNG2, NLRC3, KRT81, RCSD1, PRXL2C, TENT5C, MCTP2, GBP4, DAD1, TYMP, BCL2, CLN8, GLIPR2, SCML1, RGL4, PPP1R16B, ITPK1, HDAC1, PLCB2, PRKAB2, TFDP1, TTC7A, GOLGA8B, POLG, TBC1D10C, CDK6, DENND2D, TBCD, AGFG1, EPS8L2, ARID5B, CD9, FUCA1, NUP210, BPTF, PPP1R12A, CRACR2B, SLC3A2, ZNRF1, DRAXIN, LAYN, SURF4, ZNF395, SNX18, TMSB4X, ZEB2, CCRL2, NUCLEOLIN, RAPGEF2, SH2D2A, GLB1, STARD9, PPP1CA, PIK3R6, SLC5A3, DENND4A, TNFRSF11A, STAG2, ZBTB25, SIPA1, CFL1, PIM2, RERE, RRBP1, UXS1, TRABD, BIN1, LCP2, SCCPDH, CASP10, TLE5, FRAT2, GPR34, ICOSLG, PTMS, CITED4, TLK1, SYTL3, FGR, TSPO, GOLGA8A, LTBP3, DGKA, SLC16A1, DDX19B, PFN1, NOTCH2, WDR11, OGFR, VAMP8, CKS2, USP15, HEXA, IL2RA, CBX4, ARHGEF1, ABHD15, SERPINE2, PIM1, HOXA9, TAB2, DAPK2, TUBA1C, NCAM1, MSH3, ATP5F1D, IRF2BPL, CREBRF, EPHA4, CUTA, FBXO22, CAMK2N1, STN1, TNFRSF1B, KLHL23, SIK1, RNF44, ZFHX3, FNDC3B, P2RY10, CCL20, RAI1, TMEM43, ARPC3, GRK2, MGAT1, CNIH1, ANKRD44, CHKB, MNAT1, RGS10, JMJD6, P2RX7, NR4A3, PRDM2, SLC35E1, MAEA, ATP1B1, TMEM230, HVCN1, YWHAB, COX4I1, LIMK1, SMPD4, CALM3, URM1, SGK1, HYI, PELI1, NCK2, TNFSF10, BIRC3, CST3, PPP6R1, LGALS1, SCLT1, CD38, SUCLA2, VMA21, ZNF331, LMO4, HERC2, TNRC6B, DDX17, WDR41, FERMT3, PRKCH, TNRC18, CRIM1, TNFRSF9, ITK, CCND2, ABLIM1, PTTG1IP, ATP5MC3, ARHGAP30, CTSC, PLAC8, ZC3H8, ENPP1, SEPTIN1, BIRC2, CREG1, PLPP1, NICOL1, GANAB, CERS6, MPST, CCL3L1, KLRC2, ATP5F1C, ATP6AP2, SLC2A3, PIK3IP1, SNX14, LSP1, NFATC2, PTK2B, ESYT1, SYNJ2, S100A10, IGF2BP2, SLC7A5, TACC1, ATP10A, RAB29, MAGOH, ETFA, ABR, GPR108, GDE1, FAS, DOCK10, STMN1, CDKN1B, CLNK, DUS1L, TRIM44, MORC3, RUNX3, IGFBP7, SEPTIN7, APLP2, ORAI3, ARFGAP3, UAP1L1, RIC3, ZNRF2, CD164, SDF4, AHI1, NT5DC2, FOXO3, CDK9, FABP5, CLIC3, PSMD13, NF1, ARHGAP26, TRIM33, NDUFS7, HLA-A, CCNJL, CCND3, DSEL, KLF3, CISD2, NUTF2, PRF1, MALT1, NDFIP2, LTV1, PREX1, HES4, SPART, IER5L, CLIP1, FXYD7, PLAAT4, AFTPH, PTOV1, COX7A2L, TNFRSF14, TPP1, PTPN4, PPP1R18, BCL2L11, RCAN3, SPOCK2, HSP90B1, OCIAD1, STING1, SLC1A5, NFATC3, CAMK4, GNPTAB, NECTIN2, RTF2, PABPN1, GIMAP4, HLA-DRB1, MDFIC, HSF1, CXCL8, TCIRG1, ANXA2, OSTF1, UBN1, PXK, TIMP1, GPR68, NT5C, BCL2A1, BCAS4, RIPOR1, CD69, HLA-DMB, HNRNPK, CD99, PTGS2, GLA, NDUFV2, CCR1, PLP2, S1PR4, HDGF, SNX20, ZNF445, RRAD, FOXP3, CEP85L, BZW1, ROCK1, PLK2, SCN1B, GYPC, IMPDH1, CD247, CYSLTR1, SYNGR2, CXCR3, TAGAP, SMIM19, MANF, PACS1, CTNNB1, ABCA1, RNF125, FCGR3A, NFKB2, PSME1, ZNF844, STOM, FAM43A, HCLS1, GABARAPL1, CD55, GADD45B, XCL1, AHCYL1, SERINC5, CTDSP1, PLAGL1, SLC27A3, MAML2, HLA-F, TNFAIP8, F2R, CTBP2, P2RY8, TTN, EIF4EBP1, RHOG, IL18RAP, MATN2, CARD16, XAF1, DUSP5, ITGAE, SH3GLB1, RAB11FIP1, ITPRID2, RBM8A, LAMP1, GBP2, SNX17, SOX4, TRAF3IP3, C1orf21, PRELID1, EBP, MICAL1, PRPF6, TESPA1, NRIP1, FAM177A1, TIMP2, FDX1, RIPK2, SSBP2, MARK2, CDK2AP1, CXCL2, PGLS, PLEKHA2, DEF6, FLT3LG, SBF1, RASAL3, ADGRE5, CRACDL, GBP3, DNM2, PLCH2, LPXN, PARP8, CSK, SAMHD1, PFDN5, PRKAR1A, KDM5A, N4BP2L2, PTPN12, RAP1A, SYTL2, TRAT1, ACAA1, CD7, KLF11, CYRIA, AGTRAP, ITM2C, ADGRG1, SHISA5, ZMYND8, HLA-C, SRI, TSPAN32, LUZP1, ZNF609, TLE3, TENT5A, KTN1, CRY1, C4orf33, TIGIT, STAT5A, TCTN3, BATF, CCS, PPM1B, GBA2, FYB1, PDGFA, AXIN1, PIP5K1C, GSTK1, EWSR1, ATP1B3, UHRF2, WDFY2, ZNF426, TP53BP2, CSNK1D, IL2RG, RNF130, ANK3, MSI2, OGFRL1, FYTTD1, PITPNC1, GCLM, SEC61B, HLA-DMA, EIF3B, CLEC11A, DUSP6, CEP250, SMAP1, HOXA5, CD81, CHMP6, PRRC2A, CTDP1, ATG4B, FCMR, IRAK1, CTSA, IGFBP2, PPP1R2, ODF2L, PSMG3, RASGRP1, STK17B, NPTX2, KIAA1671, HIC1, ZNF302, TXNIP, NBPF14, KRAS, SKI, PLXDC2, PTP4A1, LACC1, IL32, CCP110, ICA1, RHBDF2, HERC1, ATP10D, HHEX, UBE2M, PPP1R9A, APPL1, ACADVL, PSD4, PTPRE, ANKRD37, SEC11C, CRIP1, DYNC1I2, MYB, DDHD1, UNC13D, MPZL2, SUB1, TOP2B, PSTPIP1, RBBP4, ATP5F1A, RANBP2, OXR1, RNF145, MYH9, GK, AP2A1, MDH2, RPAP2, NFIL3, DNMT3A, HLA-DPB1, PPP1R15B, EVA1C, IL16, PRKAR2B, ID2, H3-3A, BLVRB, IL6ST, TLE1, MAT2B, GZMB, KAT6B, SNRPB, SET, TRIM56, SMIM3, PRMT2IP, VPS26B, TP53I13, PELO, IFITM1, FKBP5, CYTH4, SFXN1, RAB5IF, COX17, GZMH, HEXD, DNPH1, USP10, ZNF683, LYAR, SLC25A39, KLRD1, VPS36, CHD7, ASXL2, ST3GAL1, C8orf82, KIFC3, CLASP1, ADCY3, NFKB1, GZMK, XCL2, MXD4, TCF4, AKAP7, OPTN, RALBP1, NDUFB1, KLRG1, DKK3, ABHD17A, PSMA7, SLCO3A1, ZNF281, RASGEF1B, SSBP4, RDH13, RETREG3, CDC42SE1, CLIC1, USP47, DRAP1, PACSIN2, STK39, GOLIM4, SH3BGRL3, TGM2, WIPF1, CASP4, GPR65, MBOAT7, CDKN2C, DIP2A, AUTS2, CSF1, SHKBP1, RBM17, SOD1, SH2D1B, TNIP3, ARHGAP5, LLGL2, ADAP1, GALNT2, RAC2, IFITM3, ELK3, SEC11A, B4GALT1, HSH2D, HMGN3, ANKLE2, SASH3, ANKRD36B, TMEM258, CERK, FNBP1, STAU2, ARID3B, PPP3CA, LSM2, BEX2, LTA4H, LAT2, EMD, ZNF595, GGT1, MAL, IFNGR2, NQO2, MCOLN2, TGFB1, GALC, ADD1, PHTF1, RGS1, AREG, TADA3, CYRIB, PPP2R5C, DUSP7, EIF3J, ICAM3, RETREG1, CD8B, FXYD5, SH2B3, SERPINB9, MIDEAS, HOOK3, EIF3E, TRAF3, NCS1, GFOD1, CCSER2, MAN1C1, PRPF31, MAP2K2, TNFSF14, COL9A2, RAB37, ADAM8, ISG20, KIAA0319L, CD300A, RAB24, ADAM28, GALNT1, CDC42, TMX4, SORL1, CUX1, GIMAP5, CTLA4, SRGAP3, TWF2, NFATC1, ACER3, CHMP1B, TRIM24, MOB3A, TMIGD2, KCTD5, SRSF2, STAM, PTDSS1, ETV6, MAF, GATAD1, SLC35E4, TRAPPC6A, KPNA2, MTERF4, FTH1, ABTB3, SYNGR3, COMMD7, ABHD17B, SLC25A4, HLA-B, RBMS1, MEX3C, UBE2A, ITGB7, GLCCI1, PARVB, CD2, CAP1, TAMALIN, CHD9, DOCK8, THEM4, PKN1, NCR3, PHB2, ETF1, FDFT1, PFKFB3, SELENOH, CBLB, LAG3, LTB, ZMIZ1, CDK2AP2, CEP83, LTB4R, IKZF4, ILF2, VIM, KIF13B, DFFA, SIRT2, PDE7A, TESC, TNIP1, SKP1, EIF4A1, EMP3, ARF6, TLN1, NAXE, ZC3H7A, B3GALT5, CCL5, FOXN3, SGSM3, NDUFS8, SESN3, FASLG, CARD19, CD27, SSBP3, ARAP2, GNA15, COA4, CTR9, MARCKSL1, IFI16, CLK1, DDIT4, CALM1, SPINK2, AP3M2, PABPC4, TXK, RYBP, CHMP2A, EIF3G, PYCARD, DENND1C, CYTH1, PMAIP1, NUB1, SLC15A4, AMZ2, CYP1B1, CCL4, TET2, SPINDOC, AKAP5, BACH1, ZNF600, PMF1, GPR137B, MPG, CD244, RAC1, EOMES, APP, TOGARAM2, DOCK5, ATG10, SCX, ELOVL5, PREP, ITPR2, TRADD, CYFIP2, MEF2C, CDIP1, SERTAD2, CD63, RAB9A, UBE2L6, TRAF1, FMNL3, LAIR1, TPM4, POLD2, AGK, ZDHHC20, SLFN13, CFLAR, ELOVL6, CTDNEP1, ST3GAL5, TCEA2, APOBR, ABHD2, DNMBP, SMS, HIPK2, SELL, MLXIP, ZDHHC3, MAP2K7, LAPTM4B, PLEKHO2, AAK1, DGKD, FDPS, DGUOK, TMEM123, NDRG3, MAGEH1, RNF166, KLRF1, VAV3, GFUS, NTPCR, FAM3C, IL6R, MED13L, REEP5, IL23R, NEK8, C12orf75, STMP1, MAML3, HIPK1, SELENOS, LIMD2, STK24, RAD21, CDK19, ABCA2, RFC2, TMC6, SKAP2, ATAD2B, MT1F, CCL3, COX5A, SERTAD3, ARPC1B, HCST, PIK3CD, CD160, CAPG, RAMP1, CALM2, HLA-DQB1, NFAT5, FMNL1, ITGB1, ENO1, NDFIP1, SMARCC1, CHMP7, DCAF5, DST, ADAM10, IRAK3, DDX3Y, UBASH3B, ODR4, PRDM1, IL1R1, PDIA3, SLC7A6, SLC25A36, REL, ARAP1, LIF, MLF1, BAG1, ANKRD12, SH2D1A, APOBEC3C, DSE, TMC8, CMTM3, LASP1, SEL1L3, EIF4H, TNFRSF4, VASP, SCML4, TIMCC, THAP11, AHR, PAK1, SH3BGRL, CXXC5, SOCS1, GGA2, BAZ2B, PRKACB, HELZ, S100A11, YARS1, DENND5A, TUBB2A, FLNB, MAFG, RNF19A, COXFA4L3, MTHFD2L, PCDH9, CTSH, AOAH, BRD1, MAD2L2, SVIL, BRAT1, OPA1, NUCB1, SAMD9, RIC8A, PTPN7, STARD10, UBE2Q2, MINDY2, CCDC107, GZMA, H2AZ1, ETS1, ARHGAP15, ELF1, IFFO2, NBEAL2, PPFIBP1, YPEL1, PTPA, PGPEP1, PPP1R14B, MFHAS1, UNC93B1, NCOR2, PRR5L, CAPN12, TCF7, TNFRSF25, LRRC47, TRIM28, C16orf54, HNRNPA0, CD300LF, APBA2, GPAT4, TRMT112, LY6E, TRH, EEF1A1, CRTAP, NAP1L1, SLC1A4, CPNE7, EML4, JAG1, MOB1B, PRAM1, CCR6, COMMD8, ITGA1, NCR1, ENG, COQ8A, AUP1, GNAI2, RAB11B, PIP4K2A, AFF3, PDCD1, TEX30, NAMPT, GATAD2B, DUSP4, ARPC2, MAP3K11, HAVCR2, ANKRD26, TFRC, GZMM, MATK, ABCB1, KRT86, ABL1, MACROH2A1, CMIP, SOD2, CEMIP2, ARRDC2, USP3, ZBTB38, MAN2A2, NCALD, IFNG, FUCA2, UBE2B, RAB21, ILK, TBK1, NFKBID, SFT2D1, SUN2, ICAM1, ACSS1, CTSL, GAPDH, IKZF2, CLEC2B, AK2, GPI, ALOX5AP, CD96, TOX2, YES1, LACTB, HMGB2, S100A4, SAMD3, SEPTIN9, NBL1, ITPRIP, EGR3, ADCY7, RNASET2, SYNGR1, HLA-DQA1, MLEC, DAP, ANXA1, INPP5B, TOX, RIPOR2, MPV17L, TARBP1, ISG15, ABI3, SLC39A8, DOK2, ATXN1, FOXP1, STK26, MCM7, AKR7A2, SLA, GNGT2, POLR1F, YIPF6, GNG4, GTF2I, RBM38, HM13, KDM6B, BANF1, PPM1G, SLAMF1, IFI6, MACF1, NOP53, APBB1IP, TSPAN2, CD40LG, KDM2B, GNAQ, ZFYVE28, UBE2S, SMAD7, SLC37A1, NMUR1, TPI1, ARHGAP45, TNK2, CCSAP, NSD3, ZC3H12D, RXRA, C11orf21, RIN3, STX11, GOPC, NIBAN1, SPRY1, SQLE, INPP4A, LYST, FBXO6, GMFG, TSPAN13, PBXIP1, NFE2L2, HOXA7, CCR7, FKBP1A, ZBTB16, UBE2J1, PLSCR1, ZFAND2A, CUEDC2, GYG1, GPR132, CRTAM, BTG3, PLAUR, GALNT11, FLII, CLASP2, ZBTB10, BAG6, KCTD9, EML3, HADHB, TMEM120B, GNLY, IGFBP4, KLRB1, ADGRG3, RAB8B, NOL4L, VPS28, ABHD3, UBE2D1, RGS19, MFNG, CORO1B, TRAF5, ANXA11, MAP3K8, TRABD2A, STARD3NL, GPATCH3, CBX6, COPZ1, KIR2DL4, TRAM2, RYK, DHRS3, DNAJC1, ITGAV, ZKSCAN1, BACH2, MIS18BP1, LDHA, NCOA3, ZNF296, PRR5, ANKRD10, GATA3, ZNF827, FES, KLHL6, MAP1LC3A, TEC, PIK3AP1, KXD1, EEF1B2, WDR1, DCAF11, DPF3, PTTG1, GAS7, N4BP2, SWAP70, PRRG4, LIMA1, RGS16, PEAK1, PRDX6, LNPEP, AFAP1L2, IL21R, MIA2, MEF2A, FADS3, LGALS3BP, ERN1, DMTN, HAPLN3, PER2, ATIC, HIP1, SH2D3C, MBNL1, PPP1R12B, EHMT1, FAM167A, PIK3R1, HTATIP2, JPT1, AKR1B1, ECHS1, NDUFV1, GLUL, ATP8B4, RASGRP2, ITGAM, TGFBR1, HLA-DQA2, NUDT14, USF2, TOR1A, FOXO1, TUBB, TUBA1B, YPEL2, DUSP16, TNFSF12, BID, LBR, AGAP3, ENGASE, SERTAD1, ARPC5L, PRKCA, KLRC1, CTSZ, TYROBP, APMAP, H1-10, KPNA4, CFAP36, IFNAR2, CHMP4B, ITPA, SACM1L, RPA1, RAB32, SNX9, YPEL3, PCNX1, GSE1, GLRX, EIF2S2, FANK1, NELFCD, MOB4, MAP3K4, AQP3, AKT1S1, DDAH2, SCP2, MMP9, SMAD5, ITGAX, TMPO, TPST2, FHL1, MYO1E, RABAC1, MYL12A, PASK, USO1, MAP2K3, CCR5, KDSR, ZNF667, TPT1, TAPBPL, NOSIP, METRNL, MRC2, PTGER4, YBX3, TTC38, CPNE1, FGD3, TOP1, RTKN2, CASP1, FAM53C, DEDD2, MFGE8, SH3BP2, WDR83OS, SRRT, RHOF, CKLF, TMEM184B, ATP5MC2, PRDX5, CD3D, SYNRG, CARHSP1, TCEAL8, RORA, STX16, S100A13, ALDOC, HPS1, NEU1, POLR2K, MOK, AP3D1, RALGAPA1, LRP12, GSN, TMEM154, TSC22D1, AMPD2, PCID2, MGLL, CANX, GPR18, BMP2, ARHGAP10, LYN, NHLRC3, B3GNT2, AP3S1, B3GNT7, G3BP2, IRAG2, BBLN, ARL4A, ANAPC16, KLHL5, APOBEC3G, KDM1A, MZF1, TSC22D4, SLC16A3, TAPBP, ATM, RACK1, MID1IP1, CYBA, C1orf162, HDGFL3, WSB1, HNRNPD, SESTD1, ADGRL1, NEO1, SNTB2, TSPAN3, ALDH3A2, LAPTM4A, NET1, NCBP3, AP2M1, SPATS2L, DENND1B, CITED2, USP28, RLIM, ASNS, ERGIC1, SEMA4D, FTL, DUSP2, TUBA4A, YWHAH, TRIM39, JAK3, ACOT9, ATP8A1, CD28, CD151, PPP1R10, PCMTD1, TTC1, ECH1, TFAM, RUNX2, CNST, EMP1, B3GAT3, ARL5B, CELF2, NCKAP1L, GALNT3, PLCL2, SATB1, TNFSF13B, G3BP1, ANXA6, VPS37B, S100PBP, VAPA, MTA1, DBNL, FSD1, PRKD3, GIMAP7, GPX4, CHKA, PFKL, PHTF2, HDAC10, PDLIM7, PDE4A, CASP3, DOT1L, SRM, CXCR4, HENMT1, CCM2, TNFSF4, HECTD1, MSRA, SMARCB1, CHST2, NAALADL1, UBE2F, LENG8, GNA13, CASK, MCAM, RBL2, SELENOK, RHBDD2, GALNT6, EIF4G2, PDXK, HEG1, RBCK1, TMEM259, KIF21A, UQCRC1, ARID1A, LATS2, MKNK2, ATF5, LDHB, NR4A2, FAM241A, GFI1, RBBP6, PPID, SEPTIN6, SLFN11, UCP2, JARID2, MED13, DTHD1, CD2AP, N4BP2L1, CABIN1, CHST11, CST7, TMEM63A, PRMT9, HLA-DPA1, BMP2K, PTPN22, DGKZ, PARP14, PRMT2, MAPK1, SERPINB6, IRF2, CCNY, UBALD2, NDUFA13, TOGARAM1, SLA2, INPP1, TMT1A, PPP1R3B, SYNE1, MAZ, UBE2E1, PPP2R1A, CDC14A, NKG7, CD4, TNIK, WIPF3, PAXX, TMED10, SMAP2, ARID1B, SEC23IP, SFMBT2, FLOT1, GCHFR, ORAI1, NEU4, PTPN6, BICDL1, CCAR1, SSH1, PSME2, DEAF1, LIMS1, H2AX, IPCEF1, RASSF8, SMC4, FXYD1, CD226, SLC31A2, TP53, CCDC88B, CAPNS1, DVL3, ZNF165, STK17A, LST1, CCDC88A, ZNF787, G6PD, REPIN1, CMC1, CDH17, MEA1, STARD7, MGAT5, LPCAT1, FBL, INPP5D, PRKCSH, NXF1, CTSD, RAB3GAP1, EPB41L2, SPG11, LCP1, PAG1, RGS3, PWWP2B, HES6, PGRMC2, IVNS1ABP, ARL6IP5, AKAP17A, STX8, SMAD3, ACTB, RASD1, CLDND1, TBC1D31, ZNF217, ARHGAP9, CENPF, DYNLRB1, LSR, USP48, PABPC1, FURIN, STAT1, TAP2, TFDP2, RFX2, CLCN3, EREG, ERGIC3, HMGN1, CALR, FCER1G, INSIG2, FKBP8, GUK1, KIF5C, SUSD6, MAN1A1, IL7R, TNFSF9, USP12, TRIM8, CHPT1, MICU3, GK5, USP11, SESN1, LFNG, LSM4, ANP32A, SLC43A2, STIP1, EML2, STARD4, SPN, MAU2, RHOC, ARHGAP31, ATXN10
Column: 12876_2025_3829_MOESM3_ESM.xlsx-T_cells-Unnamed_7

Paper: PMC11983802 (part 4 of 5)
